Paper: PMC7131892 (part 152 of 222)
Gene lists read by software from the paper's tables and supplementary files (Rummagene). Names were converted to human gene symbols, whatever the organism studied; row order is not kept.

Column: NIHMS1554664-supplement-Sup_DataSet_4.xlsx-GO_MS_AB-Unnamed_15
Genes (320): AARS2, ABCG5, ABHD4, ACAT1, ACSL3, ACSL6, ACTG1, ACTN4, ADAM15, ADAMTS14, ADAMTS2, AKR1A1, AKR1C2, ALDH1L2, ALDOA, ALKBH5, APAF1, ARHGAP17, ARHGAP31, ARHGAP42, ARID4A, ASIC2, ASPM, ASXL1, ATAD2, ATG2B, ATP1B3, ATP2B4, ATP6V1D, ATP6V1H, AVP, AXL, B2M, B4GALT1, BAMBI, BBC3, BHLHE41, BID, BMP7, BST1, CACNA1G, CACNA2D2, CACNG1, CASP3, CASP8, CCDC62, CCDC88C, CCL1, CCL2, CCL8, CCNK, CCR7, CD226, CD4, CD46, CDC7, CDC73, CDCA5, CDH1, CDHR2, CDK11A, CDK4, CEP68, CERK, CHERP, CHMP6, CLASP1, COMT, CPS1, CREB1, CRH, CRKL, CTNNA1, CTSC, CTSH, CUL3, CYP1A1, DAPK2, DDX11, DDX5, DENND4C, DGAT2, DLG1, DLG4, DMRTC2, DNAH3, DNM2, DNMT1, DPEP1, DRD4, DUOX1, EEF1B2, EFHC1, EHD3, EIF2AK2, EPN2, ERCC8, ERGIC2, ETS1, EZR, FAAH, FBL, FBXW5, FGB, FGF1, FGF22, FGFR1, FKBP1A, FOXC1, FOXP1, FTO, FUT4, FXYD2, FYN, FZD5, GAB2, GATA3, GCG, GEMIN5, GFAP, GLI1, GMNN, GNB5, GOLGA3, GRIA2, GRIN3B, GSTP1, HAS3, HDAC7, HERPUD1, HES5, HEY2, HLTF, HOMER3, HSD17B1, HSP90AA1, HSPA2, HYAL2, ICAM1, IDE, IFIT2, IFNA8, IGF1, IK, IL12B, IL2RA, INHBA, INPP4A, IRX2, ITGB3, KARS1, KCNQ1, KDM2B, KIF16B, KL, KNSTRN, KPNA1, KPNA6, KRT18, LIAS, LIG4, LRP1, LSM4, LTBP4, LTBR, MAN1B1, MAP4K3, MAPK1, MAPK3, MAPK8IP2, MAPRE1, MBD3, MED13, MEF2C, METTL4, MGST2, MIEN1, MLH1, MLXIPL, MMP8, MRPL28, MRPL4, MSX1, MYO16, MYO1C, MYO3B, NACA, NCOA1, NCOA3, NDE1, NDFIP2, NEDD4L, NFKB2, NFKBIA, NOP58, NOS2, NPC1L1, NR1D1, NR1H4, NRXN3, NTN1, NUDT1, NUMA1, OTUB2, PAK1, PARK7, PARN, PDCD5, PEX7, PFN2, PICALM, PIK3C2A, PKN2, PKP2, PLA2G12B, PLA2G15, POLE3, POLR2B, PPP2R3C, PPP5C, PPP6R1, PRKCB, PRKCZ, PRODH, PRPF18, PRR5, PSAP, PSD4, PSEN1, PSMC4, PTGES3, PTK2B, PTPN1, PTPRC, PYCARD, RAD51C, RAMP1, RANBP3, RDH10, RDH11, RDH5, RECQL5, RELA, RHBDF2, RHOA, RIPK2, RTN4R, SARS2, SAXO6, SCAP, SEC24B, SELE, SELENOK, SEMA6A, SERPINE1, SIRT2, SIX4, SLC26A4, SLC27A2, SLC2A3, SLC30A9, SLC36A1, SLC44A1, SLC46A1, SLC47A1, SLC4A7, SLC5A10, SLK, SMCR8, SNW1, SOCS1, SPAST, SPTB, SRC, SRP54, ST3GAL3, ST8SIA6, STUB1, STXBP3, SYNE2, SYT7, TACC3, TAF1A, TBC1D2B, TBPL1, TBX21, TBXA2R, TCP1, TEAD3, TF, TGFB2, THOC3, TIGAR, TM7SF2, TMEM115, TNFRSF14, TNFRSF1A, TNK2, TOMM34, TP63, TRIM62, TSPO, TUBA3D, UFL1, UIMC1, WDR1, WIPI1, WNT5A, XAB2, XRCC3, YBX2, YOD1, YY1, YY1AP1, ZBTB7B, ZC3H11A, ZC3H3, ZCCHC17, ZFP36, ZMYND8

Column: NIHMS1554664-supplement-Sup_DataSet_4.xlsx-GO_MS_AB-Unnamed_16
Genes (332): ABCC2, ABCG5, ABHD5, ACADVL, ACSM1, ACTL6B, ACVR1, ADAR, AGR2, AIMP2, AKAP8L, ALDH3A2, ALKBH1, ALKBH5, ALKBH8, ALX4, ANK3, AP1M1, APAF1, APBA2, APOA2, APOE, APOH, AQP8, ARAP2, ARHGAP9, ARL6, ATP2B4, ATP6V0A4, ATP8B3, BACH1, BAMBI, BAX, BAZ2A, BCL3, BCLAF1, BFAR, BID, BIRC3, BMP4, BMP8A, BRCA1, BST1, CACNA2D2, CAMK2A, CAPG, CAPZB, CARD10, CASP3, CASP8, CAV1, CCDC88B, CCDC88C, CCL1, CCL20, CCL22, CCL7, CCN1, CCR4, CD80, CDC34, CDC42, CDCA5, CDH1, CDK4, CDK5R1, CEBPB, CELSR1, CEP72, CFAP100, CGN, CHAT, CHL1, CHPT1, CLCA4, CLIP1, CPA1, CPS1, CREB3L3, CRH, CRY2, CSNK2A1, CTBP2, CTCF, CUL3, CYP1A2, DAO, DCAF16, DERL3, DHPS, DLG1, DNAJA1, DPEP1, DUOX2, DYNLL1, ELOVL1, ELP3, ELP4, EPHA3, EPHX2, EPS15, ERCC1, ERH, ETS1, EXOC1, EZR, FBXL20, FDXR, FGF10, FGF20, FGF4, FGFR3, FGG, FOXF1, FOXO1, FSCN2, FTSJ3, FURIN, FYN, GCLM, GFI1, GGT5, GLB1, GLRA1, GNAI3, GNB1, GRIA2, GSDMD, GSK3B, GSTO2, GYS1, HAO1, HDAC1, HDAC4, HES5, HMG20B, HNRNPD, HSD11B1, HSF2, HSP90AA1, ICAM1, IDE, IFNA8, IQSEC1, ITCH, KAT5, KATNB1, KCNA1, KCNJ8, KCNQ1, KDM5A, KHSRP, KIFAP3, KLB, KLHL22, KPNA1, L3MBTL2, LAMB1, LDLR, LRAT, LRP2, LRRC4, LYNX1, MAP4K3, MAP4K5, MAPK3, MBIP, MED1, MED28, MEN1, MGST2, MIA2, MIB2, MLLT3, MLXIPL, MLYCD, MMP9, MPC2, MRPL32, MRPS2, MRPS33, MTHFS, MTO1, MX2, MYH7B, MYO3B, MYOC, NAF1, NAPA, NEDD4, NFATC4, NKX3-1, NOD1, NR1D1, NRP1, NUB1, NUP160, P2RX3, PABPC1, PARP3, PFKP, PHPT1, PIK3R4, PITX2, PKD2, PKN2, PLCL2, POLD1, POLE4, POLQ, POLR2B, POLR2K, POU1F1, PPARG, PPIE, PPM1F, PPP5C, PPT1, PRF1, PRKCQ, PRKCZ, PRKD2, PRLR, PSAP, PTPN1, RAP1B, RARA, RASA1, RB1CC1, RBM24, RBPJ, RDH10, RDH16, RHOA, RIOK2, RMI2, RNASET2, RNF31, ROGDI, RORA, RTF1, RUVBL1, RXFP2, SALL1, SART1, SDCCAG8, SEC61B, SERPINB1, SERPINB3, SERPINE1, SHMT1, SIRT1, SIRT5, SLA2, SLC11A1, SLC26A3, SLC27A1, SLC2A12, SLC46A1, SLC5A11, SLC6A16, SLC7A14, SLC9A1, SLC9D1, SLF2, SLIT2, SMARCE1, SMPD3, SMTN, SMYD2, SNCAIP, SNX27, SOX10, SPA17, SPAG5, SPAST, SPATA20, SPI1, SRI, SRSF6, ST3GAL2, ST3GAL3, ST6GAL2, STAT1, STBD1, STMN2, SUCO, SUN2, SYNJ2, SYT4, TACC3, TACR2, TBC1D16, TBC1D22B, TBX5, TFAP2B, TFAP4, TGFA, TGFB1, TGFB2, TGFBR3, THADA, THY1, TIMM10, TLR4, TMED1, TMEM259, TMEM33, TMEM87A, TNC, TNFRSF10B, TOE1, TOMM40, TP53BP1, TPR, TPX2, TRAF1, TRIM32, TSFM, UNC13A, UTP6, WDR3, WDR77, WIPI1, WNT5A, WWTR1, XBP1, ZC3H11A, ZNF207, ZNF304, ZP2, ZRANB3

Column: NIHMS1554664-supplement-Sup_DataSet_4.xlsx-GO_MS_AB-Unnamed_17
Genes (317): AARS1, ABCG5, ACCS, ACD, ACP3, ACSBG2, ACSM2A, ACTB, ACVR1, ADAM15, ADRA1A, AIFM2, AKR1C2, AKT2, ALKBH1, ALKBH8, ANGPT2, ANKRD13C, AP3D1, APAF1, AQP9, AREG, ARHGEF10L, ARHGEF5, ARID1B, ARID5A, ATP1A2, ATP1B1, ATP8B1, ATP9A, AXL, BDNF, BFAR, BHLHE41, BIN1, BMP2, BMP4, BMPR1A, BMPR2, BRCA1, CACTIN, CAMK2B, CARD8, CASC3, CASR, CCL8, CCRL2, CCT6B, CD80, CDC14A, CDC6, CDK5R1, CEBPB, CHRM4, CHRNA3, CHSY1, CLASP1, CLK1, CNIH1, CNOT12, COQ8A, CST3, CTNNA1, CTSH, CUL1, CUL3, CUL7, CXCR4, CYP1A1, CYP24A1, CYP2U1, CYP3A5, DDB1, DHPS, DHRS9, DHX9, DLG4, DNAAF5, DNHD1, DNMT1, DOCK2, DPH3, DYNLL1, DYNLT1, E2F1, EIF2S1, ELOF1, EMX1, EPAS1, EPB41L2, EPN2, ERO1B, ESRP2, EZH2, EZR, FBH1, FBXO7, FBXW11, FGB, FGF10, FGF20, FGF22, FGF9, FGFR1, FLT1, FMC1-LUC7L2, FNIP1, FOXC1, FOXJ2, FPGS, FRS3, FYN, GAR1, GDI2, GDPD3, GGT1, GIPR, GRAMD4, GSX1, GTF2H5, HAMP, HDAC4, HDAC7, HES5, HEYL, HIF1A, HMGB2, HNRNPA2B1, HNRNPU, HOXA9, HSD17B7, HYAL2, ICAM1, IGF1, IL1R2, IRX3, ISL1, ITGB3, JAG1, KCNH2, KIF22, KLF5, KPNA6, LAMA3, LCP1, LPL, LRP6, LTBP4, LYPLA1, MAPK1, MAPK3, MARK2, MBD2, MEAF6, MED20, MEF2A, MEOX2, METTL25B, MFNG, MIA3, MMP11, MMP9, MNAT1, MRE11, MRPL51, MTG1, MTHFD2, MYDGF, MYG1, MYLK, MYO1C, MYO9A, NCAPD2, NCOA1, NDC1, NFATC4, NFE2L2, NKX3-1, NOA1, NPR1, NR1H2, NR1H3, NRP1, NRXN3, NTSR1, NUMA1, OAZ1, OPTN, OVOL2, PADI2, PAX2, PCBP4, PDLIM4, PER2, PEX5L, PEX7, PF4V1, PHF24, PIAS1, PICALM, PKNOX1, PLA2G10, PLA2G15, PLEKHO2, PLK5, PML, POU2AF1, PPARG, PPIF, PPM1A, PRAME, PREX2, PRKCQ, PRPF4, PRRT2, PRSS21, PSD2, PTBP1, PTGES3L-AARSD1, PTGIS, PTGS2, PTK2B, PTPN23, PTPN3, PTPRN, RAB11A, RAB13, RANBP3, RAP1GDS1, RASA2, RBM22, RDH10, RDH12, RDH5, RELA, RHOA, RIPOR1, RNASEH2B, RNF14, RNH1, ROCK1, RPL5, RPS6KB1, RSAD2, RUVBL2, SARDH, SCFD1, SEMG1, SETD7, SFRP1, SHH, SIRT6, SLC10A4, SLC11A1, SLC12A2, SLC18A1, SLC1A3, SLC2A13, SLC2A6, SLC7A9, SLC8A3, SLC9A1, SLC9C2, SNAI1, SNCA, SNX5, SPAST, SREBF1, ST8SIA6, STUB1, SUN2, SVIP, SYNE2, SYT1, SYT13, SYT4, TACC3, TCP1, TENT4B, TFB1M, TFR2, TGFB2, TIGAR, TIMM29, TIMP3, TM7SF3, TMEM161A, TMEM33, TMEM64, TNFRSF19, TNRC6A, TP53BP1, TP63, TRIM6, TRIM63, TSG101, TSPO, TUBB4A, TWNK, UBR2, UBR5, URAD, USP2, UVRAG, VPS26A, VPS26B, VPS4B, VRK2, WBP2, XRCC5, YTHDF3, ZC3H12A, ZFP36, ZFP36L1, ZFP36L2, ZGPAT, ZNHIT6

Column: NIHMS1554664-supplement-Sup_DataSet_4.xlsx-GO_MS_AB-Unnamed_18
Genes (297): ABCC2, ACSM4, ACSS2, ACTA2, ACTN2, ADIG, ADIPOQ, ADRB1, AKR1C3, ALDH1L1, ALDOA, ANLN, APOBEC3F, ARFGEF1, ATF4, ATP1A1, ATP1A2, ATP2B1, ATP2B4, B4GALT1, BAX, BCL10, BCL2L11, BCO1, BIRC3, BMP4, BMP7, BMP8A, CALB1, CAMK2A, CARD10, CASR, CAV3, CCDC88C, CCL1, CCR2, CCR6, CD27, CD44, CD74, CD83, CDC14B, CDH1, CDH17, CDK2, CDK8, CDKN2A, CHRNA3, CLIP3, COG3, CPLX2, CREB3L1, CSK, CSNK2A1, CTDP1, CTSC, CTSH, CUL3, CXCR4, CYP1A2, CYP2E1, CYP3A4, DAGLA, DAZL, DELE1, DHRS3, DHRS4, DHX29, DNAAF19, DNMT1, DOCK2, DSP, DTNBP1, EEF2K, EEFSEC, EHD2, EHD3, EIF4A3, ELAVL4, ERCC2, EVI5, FA2H, FBH1, FBXO7, FGF10, FGF20, FGF22, FOXB1, FOXF1, FOXP1, FYN, GABARAPL2, GALNT16, GCDH, GCKR, GCLM, GLI3, GLUL, GNB1, H6PD, HACD3, HARS2, HDAC4, HDAC5, HEMK1, HES5, HIF1A, HMGB1, HNRNPU, HOOK2, HSD17B12, HSP90AA1, HYAL2, IFNA21, IL12RB1, IL1R1, INPP5A, INPP5K, INTS13, IPO13, IPO5, IRF1, IRS2, ISCA1, JAG1, KCNG1, KCNJ2, KCNQ1, KDM4A, KDM4C, KIF26A, KIF2C, KIF9, KLF2, LDLR, LEF1, LETMD1, LGALS3, LIMA1, LNPEP, MALL, MAP4K1, MAPK1, MAPK3, MAPK9, MARCO, MDK, MDM2, MEF2C, MKKS, MMP10, MMP15, MNAT1, MPV17L2, MRPL18, MRPS18A, MRPS7, MTHFD1, MUSK, MYBBP1A, NAALAD2, NANS, NCAPH2, NCOA3, NDC80, NFATC2, NFE2L1, NLRP3, NOD1, NOP2, NPHP1, NPTN, NR1D1, NR1H3, NR1H4, NR4A2, NUMA1, NUP160, OGFOD2, OPTN, PAFAH1B1, PANX1, PARK7, PDCD4, PDIA5, PDRG1, PDSS2, PEX5L, PIEZO1, PIK3R2, PKP2, PLA2G12A, PLCD1, PLEC, PLRG1, POLD1, POLK, POU4F3, PRKACA, PRKCZ, PRMT1, PSD3, PSEN1, PSMC5, PTK2B, PVR, RAB11A, RAE1, RAMP1, RAPGEF3, RBBP8, RBCK1, REL, RELA, RERG, REST, RHOA, RIF1, RILPL1, RIOK2, RNF168, ROGDI, RPA1, RRP9, RUNX3, SARS1, SEC31B, SETMAR, SF3B2, SFRP1, SGTA, SH3GL2, SIRT2, SKAP1, SKI, SLC12A3, SLC16A14, SLC1A3, SLC25A11, SLC2A6, SLC45A2, SLC46A1, SLC9A3, SLC9B1, SMAD7, SMPD3, SNAI2, SNAP23, SNCA, SNRNP70, SNX1, SNX6, SPTA1, SPTB, SRSF6, ST3GAL2, STAT4, SYT11, TADA3, TBPL1, TBX20, TBX5, TCIRG1, TERT, TFAP2C, TGFB1, TH, TIMM22, TMBIM6, TMED10, TNFSF14, TNK2, TP73, TPR, TRAF4, TRIM25, TRIM37, TRMT10A, TSG101, TUBG2, U2AF2, UBAP2L, UBE2K, UBE2S, UBR5, UFL1, USP28, WASHC2C, WFS1, WRN, YTHDC2, YWHAQ, YY1, ZBTB1, ZC3H3, ZMIZ1, ZNF76

Column: NIHMS1554664-supplement-Sup_DataSet_4.xlsx-GO_MS_AB-Unnamed_19
Genes (294): AAK1, ACER3, ACSL3, ACTA2, ADD1, ADORA1, AGMAT, AHNAK, ALDOA, ALKBH1, ANGPT4, ANKFY1, ANXA2, AP1B1, ARHGEF10L, ARID4B, ASIC1, ATF6, ATP4B, ATP6V0A1, ATP6V0E1, AXL, B4GALNT3, BCDIN3D, BCL3, BET1, BMP2, BMPR1A, CALCA, CAMK2A, CASP3, CASR, CAV1, CBL, CCL2, CCL25, CCM2L, CCR6, CD44, CD74, CDC42, CDH1, CEACAM1, CENPQ, CEP152, CHMP2A, CHMP5, CHRNA10, CIRBP, CNOT3, COQ2, CRYAB, CTSC, CTSH, CYBA, CYP1B1, CYP3A7, CYP4F2, DAB2IP, DBH, DFFA, DHRS3, DLL1, DNHD1, DOT1L, DYNC1H1, DYNLL1, DYRK1A, EDN1, EFNB2, EGF, EHMT1, EIF2AK4, EIF2S1, EIF5A, ELOVL5, ELP3, EPB41L3, ESR2, EYA2, EZH1, EZH2, FBXO8, FERRY3, FGF10, FGF4, FGF8, FGF9, FGFR1, FHL3, FNIP2, FRS2, FZD5, GAB2, GAL3ST3, GATA3, GLI3, GNAO1, GOPC, GRB10, GSK3B, GSS, HAGHL, HAMP, HAP1, HAS1, HDAC4, HEY1, HGF, HIPK2, HSD11B2, HSD17B6, HSP90AA1, HSPB1, HYAL2, ICAM1, IFNA2, IL18, IL2RB, IL36R, ILDR1, IREB2, IRF5, KASH5, KAT5, KDM3A, KLK6, LAMC2, LAPTM4B, LDLR, LEF1, LHX6, LLGL2, LRP2, LRRTM2, LSG1, LSM11, LTBR, LTF, MAP4, MAPRE2, MBD3, MCAM, MED17, MED6, MET, MFHAS1, MINK1, MIP, MMP8, MNAT1, MRPL3, MRPS12, MSR1, MTHFD2L, MYO9A, NACA, NBN, NCOA2, NFAT5, NFATC1, NFKB2, NGFR, NKX2-1, NOTCH1, NR1H3, NSUN2, NSUN4, NTRK1, NUDC, NUP133, P2RX3, P2RX7, PADI2, PARP10, PARP9, PDCD10, PDCD4, PDGFB, PER3, PEX16, PHF23, PHPT1, PICALM, PIK3CG, PLA2G15, PLA2G2C, PML, POFUT1, POLN, POLR1A, PPARG, PPP2R5B, PPP3CB, PRDX5, PRG3, PRKACA, PRKCH, PRMT7, PRPF19, PSEN1, PUS10, PYGM, RAB27B, RAB7A, RABGGTA, RAD18, RAD51, RAD51B, RALB, RANBP6, RASA4B, RDX, REM1, REST, RETSAT, RFC3, RIOK2, RIPK1, RLF, RNF125, RNF4, RNF43, ROCK1, RPS6KB1, SAR1A, SCMH1, SCN7A, SDR9C7, SEC24C, SEC61G, SEH1L, SERPINE1, SF3A1, SFRP1, SH3BP1, SHH, SIRT2, SKAP1, SLC12A3, SLC15A2, SLC16A9, SLC26A4, SLC26A8, SLC27A2, SLC30A9, SLC4A10, SLC52A1, SLC7A9, SLC9B2, SMAD6, SMG5, SOD1, SOX7, SOX9, SPR, SSTR4, ST3GAL5, STMN4, STUB1, STXBP5, SYNE2, TACC3, TARS1, TBC1D20, TBC1D22B, TBPL1, TERF2, TGFB1, TGFB2, TIMP2, TJP1, TNFRSF11A, TOP2B, TP63, TPX2, TRIM16, TRMT112, TRPM5, TULP3, UBQLN1, UBR5, UTP25, UTS2, VWF, WHRN, WNT11, WNT7B, WWTR1, XBP1, XRCC5, YBX1, ZC3H12A, ZFP36L1

Column: NIHMS1554664-supplement-Sup_DataSet_4.xlsx-GO_MS_AB-Unnamed_20
Genes (289): ABCC2, ABHD2, ACSM1, ACSS1, ADCY2, AHR, AIM2, ANK3, AOC2, AP4E1, APOBEC1, APP, AQR, ARFGEF1, ASCL1, ASIC4, ATP2A3, ATP2B1, ATP6V1A, ATP8B1, AURKA, AXL, BAMBI, BCL10, BCLAF1, BIRC2, BMP4, BMP5, BMPR1A, BST2, CAD, CASP3, CASP8, CBARP, CBLB, CCL8, CD44, CD79A, CDC37, CDC73, CDK13, CDK5RAP2, CEBPB, CECR2, CELF3, CFAP100, CFAP73, CHMP5, CKM, CLCA1, CLGN, CNN2, COG4, COPS5, CR2, CRH, CRY2, CTNNA2, CUL1, CUL3, CYB5A, CYBA, CYP27B1, CYP2J2, CYP4F2, CYP4Z1, DCAF1, DCUN1D1, DDC, DDX5, DGKI, DLL4, DNAH10, DNAJB11, DNASE1L3, DNM2, DTNBP1, EDN1, EDNRB, EEF1A2, EFL1, EIF3E, EML1, EPB41L1, ERBB3, ERCC1, FBXO11, FGF10, FGF3, FGF4, FGF8, FGFR1, FKBP6, FOXC1, FOXO1, FSCN1, GABARAPL2, GALNT1, GATA3, GDAP1, GLI2, GPR17, GSK3A, HDAC7, HDAC9, HEATR1, HELLS, HLTF, HMMR, HNRNPA1, HOMER2, HOXA5, HSP90AA1, HSPA5, HSPB1, ICAM3, IDE, IFNA5, IGF1, IGFBP1, IGSF9B, IL10RA, IL20, IP6K2, ITGAV, ITGB1BP1, ITGB3, JAG1, JAK1, KCNK2, KDM2B, KDM5B, KIF16B, KNL1, KSR1, LEPR, LETM1, LGMN, MACF1, MAFB, MAN1B1, MAP3K13, MAP3K5, MCCC1, MED1, MED4, MEOX2, METTL1, MFSD2A, MPL, MRPL19, MTERF4, MTMR4, MTRFR, MUL1, MYBBP1A, MYOCD, NCKAP1, NCKAP5L, NCOR2, NDUFS7, NECTIN4, NEDD4, NEDD4L, NELFA, NOS3, NOX4, NR2E1, NTN4, NUDT21, NUP133, NUP58, OPRK1, PALS1, PANX1, PARVB, PDXK, PHC1, PHLDB1, PHOX2A, PIF1, PIGT, PIK3R2, PIM3, PINX1, PITPNM2, PLEK, PLN, PML, PNPO, POLR1A, PPIF, PPP1R12A, PPP2R5A, PPP3CA, PRDX6, PRKACA, PRKCZ, PROP1, PRRT2, PTHLH, PTK2B, PTPN22, PUM2, PXN, RAB1A, RAB27A, RAD51D, RANGRF, RARS1, RASA3, RBP4, RELA, RGCC, RGS11, RIGI, RIOK3, RNF40, RORA, RPS6KB1, RSAD1, RTN2, RTN4R, RUNX3, RUVBL1, RUVBL2, S100B, SARDH, SCN1B, SDR16C5, SDR42E2, SERPINB3, SERPINE2, SETD2, SGSM2, SHMT1, SIX4, SLC1A3, SLC24A1, SLC25A32, SLC25A4, SLC26A3, SLC27A3, SLC27A5, SLC30A9, SLC45A2, SLC4A7, SLC4A9, SLC52A1, SLC9A1, SMG6, SNU13, SNX1, SNX33, SNX5, SORBS1, SPAST, SPDL1, SPI1, SREBF1, ST8SIA5, STK24, TBPL1, TFRC, TGFB1, TGFB2, TIMM10, TNC, TNFRSF14, TNFRSF9, TNIP1, TNPO3, TPR, TRIM28, TRIM37, TRUB1, TUBB4A, UBR2, USP5, VCAN, VDR, VRK2, WIPI1, WNT2, WNT7B, XCL1, XCL2, YKT6, ZFYVE16

Column: NIHMS1554664-supplement-Sup_DataSet_4.xlsx-GO_MS_AB-Unnamed_21
Genes (277): ABCA7, ABCB11, ACSL1, ADGRL1, AHR, AICDA, AKR1C1, ALDH3A1, ALOX15B, ANKFY1, APBB1, APBB1IP, ARAP2, ARHGEF1, ARRB2, ASNS, ATG5, ATMIN, ATP2C1, BABAM2, BCL10, BIRC5, BMAL2, BMP3, BMP7, BMPR1A, BRCA2, BRIP1, C1QTNF3, CABP1, CACNG6, CALCA, CAMK2B, CARM1, CASR, CAV2, CCL1, CCN2, CCR6, CCT8, CD46, CDH7, CDK6, CFL1, CKAP5, CLEC16A, CLTC, COG3, CPN1, CPSF1, CUL3, CYP4F12, DAGLA, DAPK1, DARS1, DBH, DDC, DHRS4, DHRS7C, DHX9, DNAAF4, DNAJB9, DNM2, DNMT1, DONSON, DYNLL2, EDN1, ELAVL1, ELAVL2, ELOC, EMG1, EPS15, ERCC2, EZR, FCRL3, FGF1, FGF20, FGF4, FGF8, FOLR1, FOLR2, FRMD4A, FURIN, FXYD1, GAB1, GABRB2, GAL3ST1, GALNT2, GATA5, GATA6, GCK, GLB1, GOLGA4, GOPC, GOSR2, GRM1, GTF2F2, HCN2, HIF1A, HLTF, HMGB1, HMGB2, HNRNPA0, HSP90AB1, HSPA5, IBSP, IDE, IFITM3, IFNA16, IFT80, IL1R1, IL7R, IMP4, ITIH4, JAG1, JPH3, KDM3B, KDM5A, KIF16B, KIF26A, KLF2, KRT31, LAMP3, LGR4, LHX2, LPIN3, LPL, LRP2, LTBP4, MAP2K3, MAP2K4, MAP2K6, MAPK3, MARK2, MBD3, MED15, MED17, MED9, MEF2C, MMP9, MMS19, MPL, MRPS15, MRPS31, MSH2, MT3, MTREX, MUL1, MYL4, MYLK, MYO15A, MYO9A, NAV3, NCK1, NDST1, NEK9, NFE2L3, NFKB2, NKX2-6, NLK, NLRP1, NOG, NOTCH2, NSF, P2RX3, P2RX7, PAK1, PARP9, PAX2, PAX8, PBX3, PEX1, PEX7, PGM3, PHF2, PIAS1, PIGS, PIK3CG, PIN1, PINK1, PLK4, PLOD3, PLPP1, PPARD, PPP2R1A, PPP3CB, PRM1, PTGER3, PTK2B, PTPRC, PTPRN, PTPRQ, PXN, PYCARD, RABEP1, RAD18, RAD51, RANGRF, RBPJ, RELA, RHOA, RIMS1, RIOK2, RPL35, RPS6KB1, RSAD2, RTN4, RTN4R, SASH1, SDR42E1, SEC23A, SEC31A, SERPINB9, SETD3, SGF29, SHANK1, SIRT2, SIRT5, SIX1, SKP1, SLAIN2, SLC12A1, SLC14A1, SLC16A5, SLC33A2, SLC4A3, SLC66A1, SLC9C1, SLIT2, SMAD7, SNAI2, SNRNP35, SNW1, SPAST, SPDL1, SPTB, SRI, SRM, STAM2, STAT3, STC1, STEAP3, STRAP, TAB2, TBX21, TBXAS1, TCOF1, TDG, TERF2, TGFB1, THOC3, THRB, TIMM21, TMCO1, TNFRSF10D, TNFRSF14, TP63, TPR, TPX2, TRA2B, TRIM21, TRIOBP, TRIP4, TRMT112, UCN, UGGT2, USP36, USP5, VMP1, VPS18, WNK1, WNT5A, XBP1, XCL2, ZC3H12A, ZFHX3, ZW10

Column: NIHMS1554664-supplement-Sup_DataSet_4.xlsx-GO_MS_AB-Unnamed_22
Genes (275): ABCD3, ACACB, ACSS1, ACVR1, ADH1A, AKR1C1, AKR1C3, ANK3, ANPEP, AOC3, AP3M2, APBB1IP, APOE, AREG, ASPM, ATF2, ATP12A, ATP6V0A1, ATP6V0A4, ATP6V1B1, B4GALNT1, B9D1, BABAM2, BCCIP, BIRC3, BIRC5, BLTP3B, BMP4, BMP5, BMP6, BTBD18, CAMK2D, CASP3, CASP8, CAV1, CCRL2, CDC23, CDC42, CDCA5, CDH3, CDKN1B, CHRNA3, CHRNB2, CLASP1, CLDN14, CNTN6, COASY, CPEB3, CPN1, CPXM2, CSKMT, CSTA, CTDP1, CTH, CTNS, CXCL13, CYLD, CYP4X1, DAB2IP, DCPS, DHRS3, DKK1, DLG1, DLL4, DMAP1, DNAJC3, DND1, DNM1L, DNMT3B, DOP1B, DPYSL2, DYSF, EDF1, EDN1, EEF1A1, EEF2K, EMB, EPB41L4B, EPC1, EPHA4, ERRFI1, EVI5, EXOC1, EXOSC4, EZR, FAF2, FARSB, FCRL3, FDX1, FGF6, FGFR1, FGG, FHL2, FOXC1, FOXF1, FRY, FZD9, GATA3, GIP, GLI1, GPR183, GUCY1B1, HACL1, HDC, HERPUD1, HES1, HEXIM1, HEY2, HMBOX1, HNRNPK, HNRNPU, HOXD13, HTR2A, HYAL2, ICAM1, IFNA21, IFT27, IGF2BP2, IL12B, IL17F, IL23A, IL23R, IL6R, INPP5A, IPO5, ITIH1, ITPR1, JAG1, KARS1, KDM3A, KDM4B, KDM4C, KIF16B, KIF18B, KIF3B, KLF2, LIMCH1, LPIN1, LRAT, LRRTM1, LTBP1, MACROH2A1, MADD, MAPK1, MED12L, MED17, MEOX2, MEPCE, METTL16, MOXD1, MYH1, MYO9A, MYO9B, MYOC, NAGPA, NANP, NAV3, NCK2, NDE1, NECAP1, NECTIN4, NFASC, NFE2L2, NFKB1, NGEF, NKX3-1, NLGN1, NLRP10, NOS1, NR1D2, NR1H3, NR3C2, NRP1, NRP2, NSUN2, NSUN4, NTSR1, NUAK1, NUDT7, NUP37, PADI3, PARP2, PATZ1, PCDHB4, PDCD4, PFDN4, PHF23, PICALM, PIK3CB, PIP5K1B, PITPNA, PLK2, PLRG1, PNPLA8, POLQ, POLR2B, PPARGC1A, PPIE, PPM1F, PPP1R12A, PPP1R15B, PPP1R42, PPP2R1B, PRMT7, PSEN1, PTK2B, PTPN1, PYDC2, RAB27B, RAD54L, RANBP3, RANBP6, RAPGEF3, RFTN2, RGS1, RHOA, RIPK2, RNF19A, RNF8, ROBO2, RPL5, RPS6, RPTOR, RTF1, SALL1, SALL4, SCN1A, SEC24B, SFRP1, SLC11A1, SLC19A1, SLC23A2, SLC24A1, SLC25A3, SLC36A3, SLC8A3, SLC9A2, SLC9A4, SMAD2, SMARCD1, SMCR8, SMTNL1, SNRNP70, SNX29, SREBF1, ST6GAL2, ST6GALNAC6, STK11, SYDE2, SYNE2, TARBP2, TBXAS1, TCF21, TECR, TGFB1, THRB, TIAM1, TIGAR, TM7SF2, TNFRSF10C, TOMM40, TP63, TRAF5, TRIM16, TRIM5, TRIO, TRIT1, UBE3D, UBQLN4, USP13, WAC, WDR1, WNT5A, XRCC2, ZCCHC8

Column: NIHMS1554664-supplement-Sup_DataSet_4.xlsx-GO_MS_AB-Unnamed_23
Genes (266): ACADVL, ACSL6, ACTN1, ACVR1, ADCYAP1, ADIPOQ, AGXT2, AIM2, AKR1B1, AKR1B10, AKR1C3, AKT2, AOC2, AP2S1, APAF1, AQP5, AQP6, ARCN1, ARG2, ARID5A, ASPM, ASPN, ATF3, ATG5, ATP1A2, ATP6V0B, AUP1, AXL, AZIN2, BARX2, BAZ2A, BFAR, BICD2, BLM, BMP7, BST2, C1GALT1, C4BPA, CACNB1, CACNG5, CACTIN, CASP3, CASR, CCL20, CCN1, CCN3, CCR2, CCT2, CDC42, CDH17, CDK5RAP3, CELF1, CHGA, CHMP4B, CHMP7, CISD2, CLASP1, CLDN18, CLEC16A, CPAP, CRY2, CTSC, CUBN, CUL3, CXCL2, CXCR4, CYP1B1, CYP2F1, DCTN1, DDC, DDX5, DERL3, DHDDS, DLG1, DMAP1, DNM2, DNMT3B, DSP, DYNLT1, EDN1, EFHC1, EIF2AK2, EIF5A2, ELAVL1, ELOB, ENDOG, EPS15L1, ERC1, EXOC2, EYA1, FGB, FGF1, FGF20, FGF8, FOXC2, FZD5, GATA3, GATA4, GJB2, GREM1, GSDMD, GTF2B, GTSE1, GUCA2B, HAUS4, HCLS1, HDAC4, HDAC5, HEXB, HMBOX1, HMGB1, HNRNPM, HSP90AA1, HYAL2, IPO5, ISOC2, ITPR1, JAG1, JAK1, KBTBD4, KCNJ2, KDM5A, KDM5B, KDM6B, KIF3B, KIF5A, KLHL22, LEF1, LRP1, LTBP1, LTBR, MAP3K5, MAPK14, MBD2, MBOAT7, MCM6, MED21, MEX3D, MMP9, MPC1, MSX1, MSX2, MTERF4, MTREX, NAV3, NCBP3, NETO1, NFATC3, NHP2, NLGN2, NLRC5, NME2, NODAL, NOTCH1, NOX4, NPAS2, NPHS2, NR5A2, NRP2, NSUN5, NTSR1, NUCB2, OAZ1, PADI1, PANX1, PAQR6, PARK7, PCDHA6, PCGF1, PEPD, PIK3R1, PIK3R2, PINK1, PKN2, PLB1, PLCB1, PLEK2, PLEKHA5, PLSCR3, PNMT, POLE3, POU4F3, PPM1F, PPP1R13L, PPP2R2A, PPP2R5A, PPP2R5B, PRDX6, PRM3, PTGES3, PTPN3, PTPRC, PUM2, PYCARD, RAB31, RAI1, RASGRP2, RDH10, REST, RHOA, RNF19A, ROCK1, RPL5, RPS6KA2, RPS8, RSF1, RUNDC3A, RUVBL2, RWDD1, SCN2A, SERPINB3, SF3A2, SHANK2, SHH, SHMT1, SIK1, SIRT6, SIX4, SLC47A2, SLC51B, SLC8A2, SLC9A1, SMAD7, SNCAIP, SNX6, SOX9, SP140, SPDL1, SPI1, SPRY2, SQSTM1, ST3GAL2, STARD13, STMN1, STX1A, SYDE2, SYT1, TAOK2, TFAP4, THOC1, TIMM10, TIPIN, TLR3, TMC2, TNFRSF4, TOMM40L, TPR, TRAPPC10, TRIM6, TRIP6, UBE2B, UBFD1, UBR2, UCN, UGGT2, USH2A, VDR, VPS4A, VRK1, VTN, WARS2, WNT5A, YBX3, YTHDC2, YWHAE, ZC3H11A

Column: NIHMS1554664-supplement-Sup_DataSet_4.xlsx-GO_MS_AB-Unnamed_24
Genes (264): ABCA7, ABCC2, ACADM, ACSM1, ADH4, ADH7, AGL, AGO1, AKR1C2, AKR1C4, AKT1, AKT2, ALDH1A1, AP2M1, AP3D1, ARG2, ARHGEF17, ASCL1, ATP6V1H, AXIN1, BAX, BBC3, BBS1, BCL2, BCL2L11, BIRC7, BMP10, BMP2, BMP4, BMP7, C4BPA, C4BPB, CACNG4, CALB1, CAMK2A, CAMSAP2, CASR, CATSPER2, CAVIN3, CBX5, CCAR1, CCL11, CCN1, CCND1, CCR4, CCR7, CCT8, CD84, CDK1, CDKAL1, CEP72, CFAP73, CGAS, CHRNB2, CLDN18, CLDN7, CLEC16A, CRH, CSF2, CST3, CTSA, CTSH, CUL7, CXCL8, CYBA, CYP26A1, CYP2A13, CYP2C8, DARS2, DDC, DEFB1, DFFB, DGKA, DNAJA3, DNM2, DNMT3L, DOCK3, DSG2, DSP, DTX3L, EEF1D, EGR1, EMC9, EML1, EPM2A, ETS1, EXOC8, FAT1, FCN1, FERMT2, FGF23, FLT3, FOLR1, FOSL2, FOXP1, FSCN1, FYB1, GAB1, GALNT7, GBGT1, GFM2, GGA1, GNAS, GRIN1, GSDMD, GSDME, GUCA1A, HDAC4, HDAC9, HIKESHI, HMMR, HRG, HRH3, HSD17B11, HSF2, HYAL2, ICAM1, ID3, IFITM3, ITGA4, JAG1, KAT2A, KDM3A, KIF3B, KLC3, KLF4, LLGL2, LLPH, LRRTM1, MALRD1, MAP2K7, MAPK1, MAPK9, MBOAT7, MED7, MITF, MLH1, MMACHC, MMP20, MRPL9, MRPS2, MSL1, MTHFR, MTMR4, MTO1, MYBL2, MYDGF, MYO3B, MYOCD, NANOG, NAPSA, NAT10, NDC1, NEFH, NHERF1, NHLRC3, NKX2-1, NKX3-1, NLGN1, NOP53, NR3C1, NUDT5, NUP37, OBSL1, P2RX3, PARK7, PCDH15, PCDHGA2, PEDS1-UBE2V1, PEF1, PFN2, PKM, PLCG1, PLIN3, POLR2B, POLR2E, POPDC1, PPARA, PPARGC1A, PPP1R12A, PPP2R3C, PRDM14, PRDM16, PRIMPOL, PTGS2, PTK2B, PTPN18, PTPRS, PYGO2, RAD51B, RBBP6, RBM24, RBPJ, RCAN3, RDX, REEP1, RGCC, RHOA, RIOK2, RND2, RNF2, RORA, SACK1D, SASS6, SEMA5B, SEMG2, SESN1, SHANK1, SHH, SIRT4, SIRT6, SLC17A8, SLC1A3, SLC26A4, SLC39A14, SLC41A1, SLC44A1, SLC6A16, SLC6A3, SLC9A1, SLC9A9, SLK, SMARCD2, SMTNL1, SNX10, SNX6, SP100, SPINK1, SPO11, SRC, SRSF6, STEAP4, TANK, TBX2, TGFB1, THBS4, THRAP3, TIGAR, TIMM29, TMED3, TNFAIP3, TNFRSF25, TNP2, TP63, TP73, TRIM11, TRIM16, TRIP13, TUBG2, U2AF2, UBE2B, UBIAD1, UHMK1, VCAN, VPS35, VPS37B, WDR81, WNT3A, XBP1, XPO1, YAP1, YJU2, ZFP36L1, ZFYVE16

Column: NIHMS1554664-supplement-Sup_DataSet_4.xlsx-GO_MS_AB-Unnamed_25
Genes (252): AARS2, ABRAXAS1, ACHE, ACSF2, ACTB, ADCYAP1R1, ADD2, ADH4, AGAP2, AKR1C4, ALX4, AMBRA1, ANGPT2, ANO6, AP1B1, APH1A, AQP7, ARSA, ATP2A2, ATP2B1, ATP6V1F, BAIAP2, BAX, BMP4, BUB1B, CACNG8, CARD10, CATSPER1, CBX3, CCDC78, CCN1, CCR7, CD58, CDC37, CDH23, CDK4, CHD4, CLEC4M, CNOT4, COL12A1, COL17A1, CP, CPEB4, CREB1, CSNK2A1, CSTL1, CTTN, CYP1A1, CYP2A7, DAB2IP, DBT, DCTN1, DDX21, DKK3, DMGDH, DNAH11, DNAH5, DTX3L, EDN1, EEF2, EIF2AK2, EIF2AK3, EIF2D, ELAVL3, EML2, ERGIC1, EVI5, EXO5, FADD, FAT1, FBXW11, FGF6, FGFR2, FNDC3A, FRS2, FUT9, GAPDHS, GATA6, GBE1, GDAP1L1, GRM2, GSDME, GSK3A, GSX2, GTF2H1, HACL1, HAVCR2, HDAC2, HDAC7, HM13, HMG20B, HSP90AA1, HSP90AB1, HSPA5, HYAL2, ICAM5, IFNAR1, IFNB1, IKZF1, IL12B, IL12RB1, IL13, IL1R2, IRAK3, ITGA8, KARS1, KCNK6, KDM4B, KIF22, LGMN, LRP6, LYPD1, MADD, MAEL, MAML1, MAP2K5, MAPK1, MAPT, MATN2, MAVS, MDFI, MED19, MEFV, METTL25B, MMP27, MRPL4, MRPS7, MTHFD1L, MYH7, MYO15A, NCK1, NCK2, NCOA6, NDC1, NDE1, NEK2, NLGN2, NOTCH1, NR1D2, NTSR1, NUFIP1, NUGGC, P4HA2, PADI4, PARK7, PDCD10, PEX19, PFKFB2, PHC2, PI3, PI4KB, PICALM, PIEZO2, PIK3CA, PIK3R2, PML, POLB, POLR1A, PPP2R2C, PPP3CC, PRG3, PRPF31, PTCD2, PUM2, PYCARD, PYDC2, RAB11A, RAB27B, RAPGEF4, RBBP6, RBM4B, REST, RTN4RL2, SALL1, SAPCD2, SCRIB, SDK2, SDR16C5, SETMAR, SFRP1, SHMT2, SIX1, SLC13A1, SLC1A6, SLC24A1, SLC37A2, SLC39A9, SLC4A4, SLC52A2, SLC75A1, SLC9A1, SLC9A8, SMARCA4, SNCA, SNCB, SNX25, SNX5, SP100, SPAG4, SPAG5, SPRY1, SRP19, SRP9, ST3GAL4, ST8SIA6, STAT3, SYNDIG1, SYNE2, SYT1, TAF2, TARBP1, TAX1BP1, TBPL1, TERT, TGFB1, THOC1, TMED10, TMEM115, TNC, TNFRSF14, TNFRSF6B, TNFSF14, TNPO1, TP53, TP53BP1, TPMT, TPR, TPT1, TRAF2, TRPV3, TRRAP, TSHR, TUBB1, TWIST1, TXK, TYR, UBE2O, UCHL3, UIMC1, VAMP3, VANGL2, VDR, VPS25, VPS26B, VPS35, VWF, WNK1, XCL2, XRN1, YTHDC1, YWHAH, ZC3H12A

Column: NIHMS1554664-supplement-Sup_DataSet_4.xlsx-GO_MS_AB-Unnamed_26
Genes (248): ADAM15, ADAMTS14, ADGRB2, ADGRG1, AEBP2, AKAP9, ALDH1A3, ANPEP, AP2S1, AP4S1, APOBEC3A, AQP3, ARG2, ARHGEF10, ARID4A, ARRB2, ATP1B3, ATP2B4, ATP6V1E1, AVP, B9D2, BACH2, BCAR1, BCL10, BCL2L11, BLM, BMP8A, BMS1, BUD31, CARD18, CASR, CBFB, CCDC85C, CCL11, CCNC, CD2, CD63, CDC14A, CDK14, CEACAM6, CGAS, CHAC1, CHRNB2, CIITA, CLASP1, CNPY2, COL7A1, COMT, CPEB1, CTNNB1, CTSH, CYBA, CYP1A2, CYP27B1, CYP2A6, DDIT3, DDIT4, DDX20, DHFR, DLG1, DNAJB6, DNM2, DNMT3B, DRD4, DSP, EDN1, EEF1A2, EEF1E1, EGR1, EIF4E, ERCC8, ERRFI1, EXOC4, EZR, FECH, FGF1, FGF9, FKBP14, FOLR1, FOSL2, FOXC1, FSCN1, FXR1, GAL3ST3, GALNT18, GATA3, GCKR, GFM1, GFPT1, GLI3, GNAO1, GOPC, GRIK2, GRIN1, GRINA, GSK3A, GTF2H3, HAMP, HAND1, HDAC10, HDAC4, HDC, HMGB1, HNRNPU, HSD3B1, HSP90AA1, HSPD1, HYAL2, ICAM1, IFNA16, IL1R1, IL2RA, IPO11, IPO5, ITGB1BP1, KCNA5, KCNQ2, KDM1B, KHSRP, KIF3B, KIFAP3, KL, KPNB1, L3MBTL3, LAMP1, LDLR, LEPR, LPIN3, MED1, MED8, MFNG, MIA3, MLH1, MRNIP, MRPL32, MRPS12, MSH4, MSX1, MTHFD1, MUS81, MYH1, MYLK2, MYO1C, MYO3B, MYO9A, NAF1, NAGLU, NCOA7, NDUFA9, NDUFV1, NEDD4L, NEFM, NLRC4, NOD1, NOS1, NR4A2, OAS1, ONECUT2, OS9, P2RX4, PDGFB, PDLIM1, PEX5, PFN1, PFN2, PGM1, PIGU, POGLUT1, POLH, POLR1A, POLR2F, PPARG, PPM1A, PPP1R15A, PPP1R15B, PRF1, PRKAG3, PRKCE, PRKCSH, PRKCZ, PRMT2, PXN, RARA, RASAL1, RASSF1, RBCK1, RBPMS2, RGS11, RIGI, RILPL1, RNF168, RNF4, ROGDI, RP1, RPE65, RPL32, RXRA, SCN1A, SDF4, SEC24C, SEH1L, SEMG2, SENP2, SFRP1, SHH, SHISA9, SIRT2, SIRT4, SLC13A1, SLC1A5, SLC27A4, SLC46A1, SLC4A11, SLC8A3, SLIT2, SNAI1, SOAT1, SOX9, SPDL1, SPICE1, SPRY2, SRP68, ST3GAL2, SYT1, TAF2, TBC1D13, TBX2, TCF21, TCF4, TGFB1, THBS1, THOC3, TIGAR, TLR4, TMC1, TNK2, TRIB2, TRIM11, TRIM24, TRIM32, TRIM5, TUBB4A, U2AF2, VPS35, WHRN, WNT7B, XPO1, ZEB1

Column: NIHMS1554664-supplement-Sup_DataSet_4.xlsx-GO_MS_AB-Unnamed_27
Genes (236): ABRAXAS2, ACACB, ACSM6, ACTA2, ADAMTSL2, ADD2, AGR2, AKAP6, AKR1A1, ALKBH5, ANK3, AP5M1, APOBEC3F, AQP2, ARHGEF1, ATF2, ATG5, ATP2A1, ATP5F1D, ATP6V1G1, AXL, BAX, BBOX1, BCL6, BDNF, BFAR, BMPR1A, CACNB3, CAMK2B, CAMSAP1, CAMSAP3, CASP1, CBX8, CCND3, CCNK, CD109, CD244, CDC37L1, CDC42, CDK4, CDT1, CELF3, CHGA, CHL1, CHMP4B, CHMP4C, CHRDL2, CHRNA4, CHRNB2, CHURC1-FNTB, CIDEA, CLDN23, COG6, CPEB3, CR1, CRH, CRYZ, CSF2RB, CXCR4, CXCR5, CYP1A1, CYP27C1, DAB2IP, DEUP1, DGAT2, DHX58, DLL4, DMPK, DND1, DPEP3, DPYSL2, DSC2, DTNBP1, DUSP12, DYRK2, EFNB2, EGFR, EPB41L5, ETS1, EXOC2, EZH2, EZR, FAT2, FGF20, FGF9, FOXP1, FSCN1, FTO, FUT2, GATA3, GIT1, GJA1, GORASP1, GRIN2B, GRM5, GSK3A, GSTP1, HAND2, HES1, HEXB, HEY2, HIF1A, HPN, HSD3B2, HTR1A, HYAL2, ICAM1, ID1, IFNA2, IFNAR2, IL15RA, IPO11, IPO5, ITGB3, IZUMO1, KARS1, KCNAB2, KIF21B, KLB, KLC3, KLF2, KRTCAP2, LAMB1, LGR4, LIMK1, LLGL1, LRP5, LUC7L3, MAGI2, MAPK15, MAPK3, MAX, MBD3, MCUR1, MED27, MFHAS1, MTRFR, MYO3A, NARS1, NDC80, NDE1, NEDD4L, NFKB2, NFKBIA, NHERF1, NHP2, NOLC1, NOS1, NOTCH1, NUP133, NUP98, OXA1L, PARP3, PASK, PCSK5, PCYT1A, PEDS1-UBE2V1, PER2, PEX10, PFN1, PFN2, PIAS1, PIH1D1, PIK3CB, PIK3R3, PLA2G10, PLTP, POLD4, POLR1A, PPM1D, PRKAG2, PRKCE, PRKCI, PTGES2, PTPN2, PTPN23, RAB3IP, RAB5B, RAD21, RCOR1, RDH10, RDX, REEP1, RHOA, RIMS1, RIOK2, RNF31, ROCK1, RPL37, SEC23A, SEH1L, SEMG1, SERINC5, SFRP1, SIRT1, SIRT2, SLC11A2, SLC12A2, SLC17A8, SLC1A1, SLC9A1, SLC9A5, SLCO1A2, SLIT2, SLN, SMAD7, SOX9, ST3GAL5, STAM, SUOX, SYS1, SYT10, TESC, TGFB3, TIMM22, TLE2, TNFAIP3, TNFSF4, TNPO3, TOP1, TP73, TPX2, TRIM44, TSG101, TUBB4A, TUFM, UBE2D1, UBE2G1, UVSSA, VDAC3, VDR, VPS35, WDR3, WIPI1, XBP1, ZC3H11A

Column: NIHMS1554664-supplement-Sup_DataSet_4.xlsx-GO_MS_AB-Unnamed_28
Genes (224): ACADM, ACSF3, ACTN2, ACTR3, ADAR, ADD1, ADGRL1, AHCYL1, AKAP9, AKR1B15, AKR1C3, ALDH7A1, ALDH8A1, APOE, ARID5B, ATF7IP, ATP1A3, AXIN1, AZIN2, BCL3, BMP2, BMP4, BMP7, BOK, C1QTNF3, CACNA1A, CACNA1D, CAMSAP3, CAPN3, CASP9, CAV1, CAV3, CBX4, CCAR1, CCDC6, CCNG1, CCR7, CD200, CDC14B, CDC42, CDK14, CEP192, CEP295, CERS2, CHFR, CHRNA3, CHRNA9, CLASP1, CLEC4A, CLIP1, CLTC, COL11A1, CREB3L1, CSAD, CTNNB1, CUL7, CX3CR1, CYBA, DAB2IP, DAP, DDB1, DDX20, DEFB126, DLG1, DNAH11, DNAH7, DPH2, DRD4, DYNLL1, EDEM3, EED, EFTUD2, EGFR, EMC2, ERBB3, EZH2, FAIM2, FFAR2, FGF23, FGF8, FGFR3, FHOD1, FOLR1, FOXL2, FOXO1, FUT7, FZD5, GAMT, GCK, GJA1, GLB1, GOSR2, GPS2, GRIK1, GRPEL1, HAND2, HDAC1, HEY1, HMOX1, HOOK1, HYAL2, ICAM1, IFNA1, IFNAR2, IFT20, IL2RB, IRAK3, ITGA4, ITGA6, ITGB3, JKAMP, KDM4C, KHSRP, KIF3B, KLF4, KPNA7, LGR4, LHB, LIF, LNX1, MAP2, MAP3K20, MAP3K4, MAPK3, MCCC1, MCOLN3, MCUR1, MED11, MED20, MRPL27, MRPL35, MTMR9, NDC1, NDUFB4, NEDD4, NFATC1, NFKB1, NFU1, NLRP12, NOX4, NPEPPS, NPTN, NR5A2, NSUN2, NT5C2, NUP50, OS9, OXT, PADI2, PARK7, PCF11, PDCD5, PDE4B, PDGFB, PENK, PFN2, PICK1, PIK3C2G, PLA2G12B, POLE, POU1F1, PPARGC1A, PRMT9, PRNP, PSEN1, PTGES, RASAL1, RBCK1, RBM22, RHBDD3, RIOK2, RMP64, ROCK1, SEC23B, SEC24B, SH3BP1, SIN3A, SIRT1, SLC15A1, SLC22A7, SLC52A2, SLC52A3, SLC6A15, SLC8A3, SLC8B1, SOS1, SOX15, SP100, SPAG4, SPIDR, SPP1, STON1-GTF2A1L, SURF6, SYNPO2, TANK, TARDBP, TCEA1, TESK1, TFAP4, TFB2M, TGFB2, TGM2, TIMM13, TMED2, TMED5, TOMM40L, TP73, TRAPPC6B, TRIM28, TRMT11, TRPM6, TSR1, TULP1, U2AF1, UCN, VAMP3, VWF, WDR81, WNT1, WNT3A, YARS1, YY1, ZFYVE26, ZPBP2
